Paper: PMC10584331
Gene lists read by software from the paper's tables and supplementary files (Rummagene). Names were converted to human gene symbols, whatever the organism studied; row order is not kept.

Column: fmolb-10-1258870.nxml--Target
Caption: Table 1 and drugs, small molecules target HSCs ferroptosis to treat liver fibrosis in **Table 2**  Drugs and small molecules target HSCs ferroptosis to alleviate liver fibrosisNCOA4HO-1p53IRP2ELAVL1GPX4TFRZFP36FPNHIF-1αSLC7A11BECN1BRD7-p53-SLC25A28 axisSOCS1/P53/SLC7A11Gpx4,SLC7A11XCT-GSH-GPX4BECN1 mRNAIRF1
Genes (11): BECN1, ELAVL1, GPX4, HMOX1, IREB2, IRF1, NCOA4, SLC40A1, SLC7A11, TFRC, ZFP36
